Gene lists read by software from the paper's tables and supplementary files (Rummagene). Names were converted to human gene symbols, whatever the organism studied; row order is not kept.

Genes (75): PSMB5 RPL5 YBX1 TUBB4B KRT18 HSPA1A NPM1 H2BC1 TUBA1B NQO1 CAVIN1 PSMA3 HSPA6 LDHB RAB10 PSMA6 PSMB7 NAP1L1 PKM CTSD RPS13 PSMD2 PSMA4 ACTN4 HSPA8 RAN SET RPL23A RPL11 KRT19 ATP5F1B PSMB2 RPS7 ACTB HSPD1 SLC25A6 PSMA1 HSPA1L VDAC1 RPL7A EEF1A1 HSP90AA1 PSMB1 RPL6 FASN HSP90AB1 ACTN1 EEF1G SLC25A5 RPS2 EEF1A2 RPS23 ATP5F1A ARF4 PSMB6 LDHA RAB11A SNRPD3 TUBB PHB2 H1-2 UGDH GAPDH PSMA5 ARF1 ENO1 KRT8 VCP RPLP0 PSMA2 HSP90B1 EIF4A1 RPL31 VIM PSMA7
Column: ijms-15-20770.nxml--Gene_Name
Caption: dehydrogenase, UDP-glucose 6-dehydrogenase, and fatty acid synthase in MCF-7 cells. Among the correlated proteins (**Table 1**)  Phthalic acid chemical probe related proteins with significant D/H labeling ratios in MCF-7 and MDA-MB-231 breast cancer cell linesHSPA8ATP5BHSP90AB1HSP90AA1NPM1GAPDHLDHAENO1PKM2SLC25A5ARF4TUBA1BTUBB2CTUBBRPS2PHB2CTSDKRT8KRT18ACTBEEF1A1VCPPSMA4PSMB6PSMB5PSMA6PSMA7PSMA2PSMA1PSMB7PSMB2PSMA3PSMB1HSPA1AHSPA1LNQO1UGDHSLC25A6FASNHIST1H2BAKRT19EEF1A2VDAC1RPLP0RPL7ARPL6RPL23ARPL5RPL11RPL31RPS7RPS13RPS23PSMD2HSPD1HSPA6RAB11ARAB10PTRFVIMACTN1ACTN4ATP5A1LDHBPSMA5YBX1EF1GRANHIST1H1CSNRPD3NAP1L1EIF4A1ARF1SETHSP90B1

Paper: PMC4264195
